Gene lists read by software from the paper's tables and supplementary files (Rummagene). Names were converted to human gene symbols, whatever the organism studied; row order is not kept.

Genes (10): ASPRV1, ATG4B, BLMH, CELA1, CTSD, CTSE, CTSG, ELANE, GZMM, PRTN3
Column: 12931_2024_Article_2933.nxml-Table_5-Gene

Genes (53): ACE, ADAM8, ADAM9, ASPRV1, ATG4B, BLMH, C1S, CAPN3, CASP10, CASP3, CASP4, CASP7, CASP8, CELA1, CELA2A, CLPP, CTRB2, CTSA, CTSD, CTSE, CTSG, ELANE, F11, F9, FURIN, GZMM, HABP2, KLK1, KLK3, KLK7, KLKB1, MALT1, MMP12, MMP13, MMP20, MMP7, NPEPPS, OTUB1, PCSK2, PGC, PLAU, PREP, PROC, PRSS3, PRTN3, PSMB5, PSMB7, THOP1, TLL1, TPSAB1, UCHL3, USP15, USP5
Column: 12931_2024_2933_MOESM2_ESM.docx-0-Protease

Genes (34): ADAMTS4, CAPN1, CAPN2, CASP14, CASP6, CTSB, CTSC, CTSH, CTSL, CTSS, CTSV, ECE1, F10, F2, GZMA, GZMK, IDE, KLK11, KLK13, KLK14, KLK2, KLK6, LGMN, MEP1A, MME, MMP10, MMP14, MMP2, MMP8, MMP9, PLG, PSMB6, ST14, TPP1
Column: 12931_2024_2933_MOESM2_ESM.docx-1-ADAM10

Paper: PMC11385845
